Source: Rummagene, which extracts columns of genes from supplementary tables. Genes are given as human symbols even where the study used another organism, and not in the table's order.

Genes (324): ACTN1, CCNB2, RGS2, RESF1, TNFRSF1B, CCNB1, HPGD, FAM171A1, FHL1, EMP1, SELENOM, TLR7, CSGALNACT1, SYT11, VEGFA, ZWILCH, COL24A1, EIF4G3, UBE2QL1, NR4A2, SLC44A1, TRIP13, CRY1, ASPM, BIRC5, JMY, FCN1, MSI2, IREB2, TXLNB, MAML3, XRN1, SPOCK2, TIMP2, TBC1D4, DUSP5, NQO1, MYB, ADTRP, DEPDC1B, GABPB1, MS4A1, KLF6, WEE1, P2RX1, LMF1, BMP8B, PTP4A3, RNF144B, CAV1, ANXA1, CDCA7, BCAT1, PCLAF, LRIG1, RTP4, TLE1, SHCBP1, PRKCI, POLE2, FNDC3B, PPBP, DTL, ATP8B2, CCDC50, LRRFIP1, DSCC1, PTK2, FRZB, CD226, TBC1D9, ORC1, LDLRAP1, TRIB2, GBP5, PIK3R5, ITGA8, RAD54B, S100A12, MPEG1, CDK1, KLF9, KLF4, RASGEF1B, BACH2, HOPX, TNS3, UHRF1, CD163, EGR3, MTSS1, VLDLR, ITM2A, BPNT1, S100A8, SULF2, RGS13, AURKA, INPP4A, MYBL1, APP, HBB, PDGFD, BTG2, MCM10, EGR1, SPRED2, ANLN, POLB, SORL1, LYZ, CAPN3, SGCB, BUB1, H2BC21, CTH, SERPINA9, KATNAL1, RADX, FOS, CXCL12, CLEC2B, SNX10, CEP55, BMAL2, AMPD1, ITGAM, LYPD6B, SOX4, HIPK2, MCM4, ELL3, AHNAK, IGFBP7, SLAMF7, LAMP3, NFE2L3, CDKN3, BCL6, MELK, VCAM1, FCRL3, VPREB3, TNFRSF17, CHPT1, CD24, CD72, TMEM255A, IFIT5, SPIB, SOCS2, IL2RA, CEP15, CCND2, SAC3D1, VWA5A, CDCA3, FCRL5, ZC3H7A, MNDA, FOSB, PLEKHA2, ZBTB20, ACOT7, STAT4, ZBP1, ATF3, ITGA6, PTGER4, PIR, YBX3, TMEM200A, TRAF5, HTR3A, LMO2, ABCG2, LCK, RNF125, RASSF6, SEL1L, ZWINT, CPM, GINS1, EZH2, VNN2, RAB31, JAM3, DLGAP5, P2RY12, CTHRC1, NAMPT, COX4I1, CD1D, SCN3A, ECT2, NIBAN3, SLC15A2, NLRP4, CD38, ARL4C, GABBR1, CMPK2, NFKBID, TTC39C, PECAM1, NDFIP2, SLC40A1, NEK2, GCNT2, GPR180, CDK5R1, BHLHE40, NMT2, ABCG1, ANXA3, PRC1, AFF3, EPSTI1, CYLD, TOP2A, SDC1, RMI2, JAKMIP1, TNFRSF8, TMEM273, WDFY1, ANTXR2, IGF1, PERP, EXO1, EPOR, SLC7A11, RSAD2, PARP9, SELENOP, KDM5D, KIAA0513, ASB13, HMMR, QPRT, SMC4, DICER1, ERMN, MARCHF1, BUB1B, ENTPD1, FBP1, CAPN2, BCAN, DUSP1, ELOVL6, TNFSF8, CDC14B, BTG1, IL5RA, DEK, FANCB, GZMB, ARSA, CYFIP1, TUBB2B, KCNMB4, RBM47, VPS37B, CKAP2L, DUT, KIF2C, CDC45, MS4A7, CD44, PSAT1, TPX2, GM2A, PRTFDC1, MME, SLC12A6, LIMA1, TTC28, IFIT1, DUSP6, TYMS, NR1D2, TCL1A, KIF11, SIK3, RNF213, ENPP2, QPCT, CD80, CD83, MAML2, RAB33A, DHRS9, TK1, SNN, IRS1, ZBED2, MCC, LHFPL2, MERTK, KLF3, KLHL14, GPR155, LMNA, SPC25, PDGFRA, IRS2, RRM2, CDC20, AICDA, SLC43A3, CAMK1, MXI1, NACA, EBF1, CR2, VMP1, PNPLA8, CKAP2, SAMD9L, TRIM69, ALDH1L2, SDK2, PBK
Column: pcbi.1004077.s005.xls-Sheet1-Unnamed_1
Caption: File and the top100 genes driving the transition between two clusters are listed in **S3 Table**  Genes driving the transition between 2 clusters of cell populations.In order to identify genes driving the transition between 2 clusters of cell populations, a SAM analysis (unpaired Wilcoxon statistics, fold change ≥ 2, 300 permutations, FDR = 0%) was performed after merging the cell populations belonging to a same PCA cluster. The top100 genes driving the transition between two clusters are listed.(XLS)  Click here for additional data file

Paper: PMC4310610
